Paper: PMC5733890
Source: Rummagene, which extracts columns of genes from supplementary tables. Genes are given as human symbols even where the study used another organism, and not in the table's order.

Column: OMCL2017-3861914.nxml--Gene
Caption: target genes. The β-actin was detected as housekeeping gene. All primers were listed in **Table 1**  Nucleotide sequences of primers used for quantitative RT-PCRKLF2ReverseeNOSTMHO-1HMGB1TLR4CD68IL-1βIL-6ICAM-1β-Actin
Genes (9): CD68 HMGB1 HMOX1 ICAM1 IL1B IL6 KLF2 NOS3 TLR4
